Paper: PMC12271931
Gene lists read by software from the paper's tables and supplementary files (Rummagene). Names were converted to human gene symbols, whatever the organism studied; row order is not kept.

Column: tau-14-06-1575-supplementary.pdf-1-ALK
Genes (7): BRCA1, TERT, DICER1, JAK1, MSH6, RB1, PBRM1

Column: tau-14-06-1575-supplementary.pdf-1-APC
Genes (7): BRCA2, PDCD1, RECQL4, MTOR, TP53, JAK2, DNMT3A

Column: tau-14-06-1575-supplementary.pdf-1-ARID1A
Genes (7): KDM5C, PIK3CA, EGFR, MUTYH, SDHA, CD274, TSC1

Column: tau-14-06-1575-supplementary.pdf-1-ARID2
Genes (7): TSC2, EPCAM, CDC73, PMS2, NF1, KRAS, SDHB

Column: tau-14-06-1575-supplementary.pdf-1-ATM
Genes (7): CDK12, POLD1, SDHC, VHL, NF2, ERBB4, MDM2

Column: tau-14-06-1575-supplementary.pdf-1-ATR
Genes (7): CDKN2A, SDHD, FANCA, POLE, MDM4, NOTCH1, WT1

Column: tau-14-06-1575-supplementary.pdf-1-B2M
Genes (6): SETD2, MET, FBXW7, NTRK1, CDKN2B, PRKDC

Column: tau-14-06-1575-supplementary.pdf-1-BAP1
Genes (6): SMARCA4, MITF, PTEN, FGFR4, NTRK2, CHEK2

Column: tau-14-06-1575-supplementary.pdf-1-BARD1
Genes (6): SMARCB1, MLH1, FH, NTRK3, CTLA4, RAD50

Column: tau-14-06-1575-supplementary.pdf-1-BRAF
Genes (6): CTNNB1, RAD51C, MSH2, STK11, FLCN, PALB2
